Paper: PMC11989323
Source: Rummagene, which extracts columns of genes from supplementary tables. Genes are given as human symbols even where the study used another organism, and not in the table's order.

Column: ijms-26-03359.nxml-Table_2-Name
Genes (5): PLAAT2, PLAAT3, PLAAT4, PLAAT1, PLAAT5
